Source: Rummagene, which extracts columns of genes from supplementary tables. Genes are given as human symbols even where the study used another organism, and not in the table's order.

Genes (21): ABLIM1, AURKA, BMX, CSNK1D, CSNK1E, DDX17, DDX54, EPHA8, IRS1, MARK2, MATK, NEK1, NEK2, NEK6, PAK6, PLK1, SCEL, SLAIN2, SMTNL2, TBK1, TSSK2
Column: 1476-4598-11-6.nxml--Gene_ID
Caption: partners have been identified. PTPRD is known to interact with the metastasis suppressor protein **1**  Protein Interaction Array ResultsSLAIN2AURKANEK1PLK1EPHA8TBK1CSNK1DCSNK1EMARK2STK22BSMTNL2PAK6NEK2DDX17NEK6ABLIM1SCELBMXMATKIRS1DDX54

Paper: PMC3395855
